Paper: PMC11165868 (part 1 of 2)
Source: Rummagene, which extracts columns of genes from supplementary tables. Genes are given as human symbols even where the study used another organism, and not in the table's order.

Column: 12967_2024_Article_5363.nxml-Table_1-Protein; 12967_2024_5363_MOESM1_ESM.xlsx-Table_S2-Table_S2_Repeated_MR_analysis_with_modified_IVs_selection_criterion_for_significant_fingdings_from_the_dicovery_phase; 12967_2024_5363_MOESM1_ESM.xlsx-Table_S3-Unnamed_2; 12967_2024_5363_MOESM1_ESM.xlsx-Table_S4-Table_S4_Colocalization_results_of_pQTLs_for_the_21_proteins_with_pancreatic_cancer-associated_SNPs; 12967_2024_5363_MOESM1_ESM.xlsx-Table_S7-Table_S7_Replication_and_meta-analysis_of_the_significant_findings_in_the_discovery_phase; and 3 more
Genes (21): CHST11 LINGO1 APOA5 APOM PCSK1 MAN2B2 DPT HRG PSG5 HAGH PTGDS FGFBP3 XXYLT1 CHST9 PDIA5 CST5 LIPN ELANE CFD STAMBP ABO

Column: 12967_2024_5363_MOESM1_ESM.xlsx-Table_S1-Table_S1_Full_results_of_the_proteome-wide_Mendelian_randomization_and_sensitivity_analysis_in_the_discovery_phase
Genes (1747): LSAMP EPHB2 PSG3 PSMD9 SHBG WIF1 LUM ROR1 SBDS GZMK SERPINB8 CD55 CSGALNACT2 SPINT3 REG1B OMG CRP SERPINA11 SERPINF2 ACE SPARCL1 STX8 TGM2 TMEFF1 ERAP2 GSTM1 DNAJC30 MANSC4 SEMA6B CBR3 CLEC4G PLA2G7 STAMBPL1 CPM FST KLK6 POR PAICS TXNDC12 HMBS THBS4 PDXK ITIH4 MANSC1 IFNAR1 IFNGR1 PGLYRP2 PSMB1 FAM3D LTBP4 STAMBP LEFTY2 PREP XRCC4 FLT1 SPINK2 GSN SERPINA12 LILRB3 CHGB LAMC1 FCN3 ANXA2 CASP8 TNR PSAP EIF1AD SULT1A3 SRA1 FAM171A1 SIRPG EPHB6 GC PCYOX1 CRABP2 PDLIM4 LIFR RBM17 AGFG1 ADPRS IL17RB POGLUT3 MAP3K3 ALCAM SPINK5 PPP1R14A CCL5 GM2A NAPG PXDN IL17C GAS1 SFRP4 TNFAIP6 DUSP28 ANXA11 MFAP2 ART3 CNPY3 HDGFL3 LPO FSTL1 FGR MYOM2 CCL27 IL33R POLI TPSB2 TFF2 THYN1 ROBO2 COL18A1 PLCG1 ALOX15B ERBB3 RBP1 NTRK3 ADH6 NT5C HPCAL1 QDPR GMPR2 HAPLN1 PIK3CG DPEP1 TIE1 ICOSLG HSPA1L PDGFRA THBS1 RAB31 VAV1 ELMO1 SAA1 PGM1 RAB1A PSG7 DNAJC27 PTPRJ CKMT1A IGFBP1 FABP4 CTRB2 CD59 CNRIP1 CCL21 FUT5 TSG101 CCL3L1 DNAJC17 CETN3 NEGR1 NFASC ARHGAP45 PCDH10 CREB3L4 CINP KIRREL2 SERPINA10 HTN3 MAPK12 NCF1 PNLIP MMP1 CD209 FUT3 HTATIP2 FHIT FAM20B GLUL LRP8 ACAN PAPPA FRZB LGALS3BP NIT2 S100A16 ESS2 CD5 IL10RB CLEC11A MMAB TXNDC5 AGRP LMAN2 ACBD7 C6 RETN PGD GPD1 CPN2 CRISPLD2 CXCL8 C2 COL10A1 ANTXR1 SVEP1 TGFBI LRRN1 GALP PDIA5 OLFML3 GREM1 ASPN PPCS SELL CCL4 FGFBP3 CCL17 NECTIN4 IL20RA CXCL1 OLR1 C8G DNAJB14 XCL1 F2 CDH5 VWA2 F2R MXRA8 B3GALT6 MAPK8 LYZ TYRO3 TMEM106A TREML2 PLOD3 DLK2 IGLL1 NEK7 CDCP1 OXT COL6A1 LARGE1 COMP PDGFD CHI3L2 CTSH METAP1 ALPG IVD GP5 PLXNA4 LILRA2 CCDC80 PCSK7 PTGFRN ANGPT2 CD68 SMPDL3A VIM MAX CCL11 SHH PRSS22 CTSZ ACAT1 SERPINA9 PPIC LRRTM4 POMGNT2 BCAM YWHAB VEGFA CTSB RMDN1 RAB6B PYGL SRI CLSTN1 XXYLT1 SH3BGRL3 PPP1R1A TCEA2 TNFRSF21 MPST RSPO1 LGALS3 RNASET2 S100A12 KLK8 SCARF2 SELENOM BRSK2 MMP16 IGFBP3 CRYZ CAMK2D TPM4 SPINK4 CHST15 MMP9 WFDC5 COLEC11 NMB CST5 CSF1R UNC5D GALNT13 TEK FTCD SIGLEC1 CDHR5 CLEC1B AIF1L IL6ST VTA1 CYTL1 INHBC SERPINB4 FOLH1 LRRC4C ADAMTSL2 AOC1 AKR1C1 DCXR CRAT NTN4 PTPRU CPB1 TMEM106B ASIP IGFLR1 MFGE8 MAP1LC3A GBP1 RRM2B CCL22 SEMA4A PDCD6IP SARS2 POGLUT1 IL17RA SNX1 CNTFR GDI2 ANXA4 CNTNAP2 CCN5 ABHD10 NGF VWC2 RGMA ERLEC1 PECR LRP11 LEPR CD46 KIR2DS2 ADA2 RSPO4 DEF6 HYAL1 CCL19 PLAUR ADI1 PRSS1 CLINT1 ARSA COL3A1 PPID GPC1 CES1 DPEP2 ACP1 SCGB3A1 NID2 CLIC5 FCGR2B ADK MGAT4B CCM2 GALNT16 PLXND1 NCAM1 ALDH1A1 SNUPN HK2 SOD3 IL27RA GFRAL MST1 AMY2B EPHB4 TPST1 ECHS1 NPTXR TFRC UST AKR1A1 WFDC2 KL CXCL6 CHKB PELO QSOX2 FAHD1 KYAT3 HINT1 IDI1 CNTN4 ECI2 ALAD SHANK3 ST13 PTPRS BTC CCL15 CD6 PDGFRB DBNL RPS6KA1 PEX14 IGF1R GNMT KDR PRKCSH GPX7 LILRA5 EPHA10 HPSE ANTXR2 AP1G2 SECTM1 ACADVL PFKM TMEM132D NPL FLRT3 TPSAB1 IL7R SERPINE1 NANS DTD1 RAB21 GAA TCN1 SULT2A1 FTL ANXA5 KRT1 RFK HP NUDT5 NCR3 CXCL10 WFIKKN1 PRTN3 PRSS2 CSK HSD17B14 KIR2DL3 C5 POMC NPW MMP8 RAD23B NNMT PAM GXYLT1 CMPK1 IL27 BTD PLTP GMDS ETFA LAMC2 SEMA4C BPIFB1 SAA4 ALDH3A1 RIGI EGF LEAP2 SPON1 GDF15 IGSF8 LGMN SIGLEC7 NCAN NDNF REG3A NMT1 IL22RA2 LGALS2 TRIM3 APMAP SPOCK2 CLEC3B G3BP1 DNAJB1 KLK7 HAVCR1 DKK1 B4GALT2 TNFSF11 NUDCD3 CTSE ATXN3 EGFR GABARAPL2 COLEC12 TREML1 PDE4A FOLR2 NSFL1C HEXIM1 A4GNT CNDP1 CXCL5 IFI16 IL36R MESD EMILIN3 PI3 MATN2 ZG16B BPIFA2 NAAA PDGFA CBLN1 PMM2 IGFBP7 COCH FUT8 NPTX2 DNAJC10 NOTUM PDE5A TMEM190 CD14 VAT1 HEXIM2 LRP4 GFRA2 TAC1 CCL4L1 ICAM1 GLTPD2 OMD NT5C2 PDHX PCBD1 IRAG1 STX7 ADH1C MANEA PLG TIMD4 RAB22A ZYX LYVE1 FAM20A NPPA FBLN5 PLAU ENO3 SNCA SMOC2 REXO2 CD72 CREG1 APOA1 ENPEP GAS6 ANGPT1 IFIT3 PCNP SPHK1 HABP4 MTHFSD GUCA2B GHR BCAT2 ENPP5 MAPRE2 PRCP SNPH CYB5R2 ALDH6A1 RNASE2 CPZ CEL BDNF SCIN TPST2 EPHA4 MARK3 IGFALS PLA2G2A ADH4 OVCA2 PGLS LRIG1 UBASH3B FKBP2 FJX1 SNX8 CCL8 BMP7 F13B SERPINB13 IGF2R RTP4 TCN2 GNPTG IL2RB MBL2 TNFRSF10B CSF2RB SDCBP2 GRN PATE4 TSTD1 SH3BP2 AKR1C3 COL6A2 BCHE MIF CD86 CTSF CR2 ARF4 WWOX ARSK ACYP2 TGFA PPA1 SERPINA4 GCLM UXS1 APOH RALB SFRP1 CRTAM CSF1 BTN3A3 IL5RA B3GLCT NHEJ1 PRPSAP1 FGF5 SYK ENPP6 MAPK9 CBLN4 TAFA5 QSOX1 TAPBP SPINT2 ADAM23 ARHGAP25 AKR1C4 SNAP29 GBP2 C1QTNF3 FOLR3 FOXO3 FASN CHRD NTN1 PRSS57 UPP1 PKLR MANBA FAP MPPED2 OLFM1 TBCB FAM151A LILRB1 TNFRSF1A MAN1C1 SEZ6L KLK14 ENTPD6 ENPP7 EGFLAM DDT ACP5 SORD CRYGD CHST4 SERPINA1 PTGES2 CLN5 MMP13 FCN2 PRSS27 TMEM132C BPNT1 ENG SELP CP RSPO3 TBCE DCLK1 DPT DLK1 STARD5 CPQ DARS2 SERPING1 PLXNC1 ALDH3B1 TREM1 PDCD6 ARG1 ATF6B GSTP1 CA3 NFKB1 OLFM2 MYORG OAS1 S100A2 RIDA MLN FAM171B SH3BGRL2 ADAMTS13 S100A4 CHST11 KRT5 IL18 SEMA3E HGF TEC NBL1 EGLN1 C3 KLK10 NRBP1 SEMA6A STIM1 SPINK7 SCARF1 F5 LY96 TRIO EDIL3 CKM SIGLEC12 IGFBP5 FMOD RNASE3 CDH17 CHRDL2 THBS2 APOC3 HBQ1 CTRB1 CEACAM8 DBI ATRN S100A7 SERPINF1 MFAP4 IL15RA DAPK2 SLPI ALKBH3 F7 SRL KPNA6 RIPK2 DECR1 LRPAP1 PPA2 TIGIT UROD CLSTN2 NPTX1 KREMEN1 USP15 HDHD3 FSTL3 NOTCH1 CXCL11 BDH2 PLA2G12B ASAH2 NCR1 SIGLEC14 GREM2 IRF2 IL16 PTGR1 LCT PKDCC RET JUND CCL16 FCRL3 RFESD ULK3 IL22 SEMA3C FGFR3 AOC2 ADIPOQ ITIH3 CFHR1 FLII ST3GAL6 SUB1 CDNF STC1 PARK7 CCNH CCL18 PTHLH FGF21 CD200 LCP1 RPE PTX3 ACVRL1 AMY1A CD33 ENO2 MRC1 AFM CPOX PARVA TESC LBP CFL2 TTL TLL1 CPXM1 FKBP4 ADM2 FN1 ADAMTSL1 XPNPEP1 NT5M PGM2 SLITRK5 DLL1 B4GALT7 MTHFD1 GFRA1 GPCPD1 UAP1 PMVK ESM1 ROR2 NISCH ERAP1 C4A HBEGF POFUT1 FAM3B ASPH PSG9 TLE5 FBLN1 ANGPTL3 GNPNAT1 FKBP7 POSTN GLB1 TP53I3 NRP2 HDHD2 RGMB IL12B GATM MATN3 TWSG1 CRELD1 ESD PTK7 DECR2 ANGPTL1 CD48 RPN1 CLPS MDGA1 ITPKA FGG DARS1 TMEM132A PAK4 NQO2 SMPD1 ACADSB HS6ST3 PLXNB2 TLR1 IBSP MUSK GPC5 CHL1 MAN1A2 ASGR1 NRP1 TNC TNFSF12 GDNF C7 LECT2 DOC2B LIMA1 SAA2 PDK1 FCER2 CRTAC1 LILRA4 LRP10 MAP2K1 MGP TG LYPLAL1 C1QTNF9 C4B DAPP1 CNTN2 DTX3L GPNMB WARS1 HPGDS PRSS3 B3GNT8 ADGRG1 DNAJB12 RELT TNXB S100A14 CROT AMBP A1BG CCL20 COL9A1 INHBB CA10 NLGN2 POLM APOD SLAMF6 BCAN DPP7 CA11 F11 TNFRSF6B HMOX1 PRDX1 ARL3 SELPLG JAG1 IRAK4 KLC1 TIMP3 ATF6 APOBEC3G BMP1 TAPBPL NME2 DSCAM FBP2 CBR1 KCNAB2 SLAMF7 LDHB RAP1GDS1 LRRC15 GNRH2 CCDC126 CADM1 SCUBE3 BMPER LILRB5 FGL2 CPLX1 POFUT3 AGT ACOT13 TNFAIP8 UBE2N RNPEP VSIR ENTPD5 MCL1 C1QTNF5 ACAP2 GSTO1 EPHA2 IL1R2 LCN2 BID RPIA PPT1 HHIP BST1 ISG15 TAX1BP3 LRRTM2 PF4 DSC2 CHAD DLL4 EPHA1 APOA4 NAGK PLAAT2 EPB41 PCSK9 IL12RB1 CFHR3 TIMP4 UGT1A1 APOL1 GSR PRDX6 S100A6 TFPI C8A RCAN1 INHBA SIGLEC9 NUDT9 LTA SPOCK3 PSAPL1 CALCB HSPA1A METTL24 CCL23 SIAE FAM177A1 CCL25 CRISP2 HS3ST3B1 IL17B PPIL1 CRIPTO FGF2 FCGR2A VNN2 UBLCP1 SERPINA3 CAPN1 PTPN7 CD244 B3GAT3 RNASE1 ASF1A SIGLEC5 ROBO1 CST2 FCRL1 BTNL8 HGD STAT3 XCL2 B4GALT6 CKMT2 CST4 DYNLL2 GOLM2 FLT4 FH IDI2 TGFBR3 CD5L RHOC H6PD OSMR TINAGL1 CFB GLIPR2 SPP1 MMP3 FGL1 AKR1B1 B3GNT2 SELE DNER NPDC1 REG4 ABO ERO1B HOMER2 LHB AMIGO2 HBZ COL15A1 APP GNPDA1 MGAT1 SEMA3G CD300A NT5E FCGR3A CRH TNFRSF11A LINGO1 GP1BA NELL1 LMAN2L USP8 AGER SLITRK1 TMEM132B AMY2A ITPA RBP4 BLVRB NPPB DPY30 DNAJA4 PYY PARP1 PGP SMOC1 ARSB ANXA7 CA8 IL9 ABLIM3 NQO1 DEFB104A CASP3 SRGN TNFSF15 SWAP70 HSPA13 SIRPB1 TPI1 PCOLCE2 CSRP1 GRAMD1C LDHA ADH1A PRXL2A CALCOCO2 FAM234B IL1RAP IGFBP2 SLITRK6 QPCT TF NLGN1 ELANE SDSL KLB GCKR CCL7 NRCAM C1orf198 ARPC1B CNTN5 APOL3 FETUB PDCD1LG2 CHMP2B CASS4 CHIT1 ASRGL1 MAP2K3 EIF2B1 CPB2 VPS26A SGK3 CACNA2D3 FCRLB CD4 SH3GLB2 SPATA20 MTHFD2 EPHA5 MYOC IHH MAPRE1 ADSS1 PSG4 A4GALT ARFIP1 OGN FIS1 TFF1 PNP ARB2A CRADD DUT CD40 FCRL6 SAR1A PLEKHA1 CCL3 GZMA NADK CPNE1 CHST9 TLR3 FGFR1 SPON2 CCL14 NTF3 CNN1 PTGR3 RARRES2 PLOD2 ADH5 NDE1 NID1 GMPR IL1RN REN EFNA5 HAVCR2 ECM1 LGR4 ALDOC KLKB1 PRKCB TCL1A INSR CD200R1 LY75 FAH APOA5 TIRAP SULT1A1 MFNG MPG NAP1L4 LRP12 FCMR NTM PCSK2 CHST12 LZIC PDLIM1 CXCL16 CEMIP2 SIRPA TGFB1 IDUA PPIH GSTM4 CST7 CILP2 APOF RBP7 APCS NT5DC3 VEGFC MAPK13 RECQL MICB IL12RB2 IL23R CCL28 DNAJB6 ARL4D RTN4IP1 SELENOW MMP10 LYPD3 CRYBB1 VIT MDH1 OPCML FKBP1B HNRNPAB CBL ANKRD27 RCN1 C1QC PLA2R1 SPINK6 CFHR2 CA6 ST8SIA6 IDH1 VTN SDF2L1 CXCL12 C1QL1 EFNB2 UGT1A6 FCN1 CST1 HADH SPINK1 DHX58 IL2RA ACP6 KLRK1 MET SFTPD PGF PRG3 CCL13 PENK CA13 TNFSF10 DCTD MTRF1L ANGPTL4 COL2A1 COL1A1 NUDT12 PLD3 RNASE6 ADM CYRIB REG3G PKP2 KRT20 WFDC1 MXRA7 SEMA4D LAG3 MMP12 PTGDS AKR1D1 S100A9 ENGASE VWF CLEC12A VARS1 KLK3 UCMA GSTT2B MSMP PTEN NAXE EDAR TNFRSF19 CCDC134 BOLA3 CD36 ICAM5 TSSC4 MAGI2 NDST1 TPP1 BCL10 SLITRK3 CCL2 KIR3DS1 EHBP1 ST3GAL1 SERPINB5 KYNU NUDT2 ST6GALNAC6 RRM1 IGSF3 IL11RA ARRB1 DTD2 IL10 LCN1 HEBP1 SF3B4 SCUBE1 CAMP MYZAP TFF3 CXCL9 SERPINA5 FBP1 MUC16 LDHC KLK11 ISLR2 TNFRSF1B LMNB1 LRRC4B TNFSF8 ENPP2 NAGPA NEO1 GLO1 TAGLN2 CD7 CAPN2 CX3CL1 HAGH CDKN1B VASN SUMO3 PLXNA1 GLIPR1 IRF3 ITIH1 NTRK2 GNLY GZMB FSTL4 GSTZ1 SIGLEC6 AP2A2 LAP3 CA12 PF4V1 KNG1 MMP7 CD274 HS6ST1 AKR7A3 HSPG2 CA1 ADAM9 HGFAC PROC MASP1 CD300C HSPB1 THBD GP6 UROS GLRX PGLYRP1 GLRX3 GGPS1 IGFBP4 BOC ADH7 AKR7A2 IL6R PLCG2 SEMA7A GRAP2 PMEL DNAJB11 TGM4 SCG3 MATN4 ADA KLK13 PEBP1 UBE2C PPP2R5A MDGA2 COL6A3 LGALS4 CDON CLMP DNAJB4 PRKCA CHGA NAGLU RARRES1 NT5C3A CYB5D2 HTRA1 HRG BET1L ACAT2 APOC1 PLAT ENTPD1 PSG5 LRRC32 MX1 TES BOLA1 TNFRSF17 LAYN HSF1 IGFBP6 FLRT2 SLIT2 PIANP UBXN2B APOE COLGALT1 WFIKKN2 PEAR1 CRHBP CFI SMAD1 TAGLN IL1R1 LY9 GSS ANG SIRT2 TGM3 CCN4 PROK2 NDRG3 INSL5 CMBL CGA GPC6 SPINT1 COMT CD109 DTYMK PNLIPRP1 OBP2B GUSB SORCS1 PROS1 SPART ARHGEF25 PGLYRP3 CFHR5 NTNG1 KIT EFEMP1 NOTCH3 ADAM22 CTSV EPHB1 BPI CPLX2 C9 LILRB2 BIN1 HEXB AHSG SCGN RNASE4 ACAA1 PNKP PCDH9 ANXA1 NME4 H1-10 LOXL3 ITIH2 LRIG3 MGAT4C RGS18 UNC5B NOG CYB5A FER SERPINB1 SLAMF1 CAPG TRDMT1 UGDH SEPSECS ACY1 UBE2F NETO1 EFNA3 TMEM9 CD177 B4GALT1 IGLON5 MYBPC1 CCT5 NRXN3 TNFSF13B HSP90B1 ECH1 APOB LDLRAP1 GAPDH CD58 MGAT2 PCSK1 ITLN1 THSD1 ESAM SCARA5 GGH APLP2 VWA1 GFER LILRA6 PIP TIMP2 SERPINH1 DEFA5 DDOST HLA-DQA2 GSTM3 ICAM4 DCTPP1 IDO1 MANF TALDO1 GKN2 ZFAND1 MSMB TNFRSF9 CNTN1 MDK NECTIN2 CD160 MRC2 TXNDC15 MCF2L BAG3 CRLF1 CTSO PIGR PDCD5 CFH NMT2 FCGR3B NMRAL1 AGRN SEPTIN11 CFD NSF CPA4 GUK1 F10 OLA1 MPO IFNL3 DCBLD2 CST6 CTSS REG1A NUCB1 LGALS9 MCEE MSR1 MAPKAPK2 KIR2DL4 SYT11 FABP1 CRNN MTHFS LGR5 PSMB4 PSAT1 FCRL4 MIA CNP EVA1C MAN2B2 WBP2 CSTB ISOC1 PTPN9 GOLM1 DSG2 ATP1B2 IL18R1 CHI3L1 CR1 GRHPR C4BPA AIF1 TFPI2 DMKN PMM1 UNC5C FABP2 PNLIPRP2 TNFRSF11B HIBCH AZGP1 CST3 PSME2 MINPP1 CCS QPCTL LIPN BPHL PLEKHA7 TREM2 IL18RAP SERPINE2 KIAA1549L ADAMTS5 SAT2 SMAP1 FGFBP1 PCBD2 APRT LANCL1 PRPSAP2 SFTPB MVD COLEC10 CAT RTN4R EVL PSME1 CD8A IL17RD GLCE ENDOU IGDCC4 THG1L PTN APOM GPT STAT6 PIP4K2A PDGFRL INPP5B TLR4 PHPT1 SEMA5A TNFAIP3 DKK3 F3 TXNL4B NCAM2 SHMT1 TRIL LTF MAPK3 GZMM TNFSF14 FAIM GLRX2 BPNT2 THBS3 ITGA2 MMP19 IFNLR1 PLEK ITIH5 FGF23 MICA ACADM CTSL CTSD OAF COL11A2 CELA2A FAS CFHR4 TEPSIN DOK2 MMP2 VOPP1 PCOLCE NPNT GSTA1 GCA EBI3 PILRA PPIE ART4 HDGF PRSS8 SCO2 DEFB1 KLK12

Column: 12967_2024_5363_MOESM1_ESM.xlsx-Table_S5-Table_S5_Full_results_of_the_proteome-wide_Mendelian_randomization_and_sensitivity_analysis_in_replication_phase_1
Genes (1702): POLM IBSP CCL17 FOXO3 IDH1 CBL ZYX RPN1 ANXA5 CACNA2D3 F13B SPINK1 UST LTF FOLH1 RAD23B FGR CCL7 CHGA CHRD RMDN1 IGLL1 ARSA PCDH10 ALDH1A1 IGFBP6 HMBS SIRPB1 TAGLN2 FGFBP3 LEPR CXCL1 CYB5A PIP MAX GZMB CFHR2 GUK1 EPHA10 ISOC1 PHPT1 MSMB TG HBZ FCGR2A PMEL LYPLAL1 PCBD1 PDE4A MESD IL17B PF4V1 DNAJB6 GALNT16 GABARAPL2 TIMP4 SIGLEC1 CGA CHST11 MUC16 LILRA2 TIGIT METAP1 DNAJC27 CTSO TNFSF15 EGFLAM PRXL2A CFHR1 SCGB3A1 TFF1 CAPN1 CRP WFIKKN2 HBQ1 EPHB6 MGAT4B ALDH3B1 VWF FLII PSMB1 NPPA IL10 PCOLCE AKR1C4 MDGA2 CAMP MMP3 FCN3 AP2A2 GSN CHST4 PDLIM4 ICAM5 TNC RPE CCL23 TEC FJX1 IL2RA CLN5 MAPRE2 SEZ6L ARG1 TAPBPL SNCA LGR5 LEFTY2 ITIH2 DEFB4A FGG ECH1 CPXM1 LDHA TCN2 TGM3 TESC SUMO3 PTGDS GPCPD1 LGR4 NUDT9 LBP PIP4K2A APOD CSTB SEMA6A UNC5B OAS1 CA12 DCLK1 DSG2 FAM3D CBLN4 TIMP3 LY96 NT5C2 ENO2 MIA VEGFA SERPINH1 UGT1A1 LRRTM2 FAM177A1 PROS1 DBNL LAG3 PRDX1 COL9A1 COLEC10 GBP2 RRM2B STARD5 GFRA1 CD209 TRIL SBDS PSG4 LCT NISCH NECTIN2 S100A2 PRTN3 DPT CTSV NT5C3A MET NPTXR WFIKKN1 RFK CCDC80 PLXNA1 SELP UPP1 NSF ENTPD1 HEBP1 FOLR3 RGS18 RCAN1 PLCG1 WARS1 CTSL HINT1 LANCL1 CNP CCL18 EDAR EBI3 PGLS TGM4 GRHPR MAPK8 OLFM2 TREML2 RIPK2 KLK14 ACADSB ACP6 PPP2R5A RSPO4 PPIL1 APOC1 UGDH LSAMP SEMA4A FGF21 TINAGL1 DLK2 RPIA CCL2 ANTXR2 RIGI MTRF1L NME4 ITIH3 MMP7 CXCL12 LY75 F10 DPEP1 ENPP7 CST4 TCN1 RNASE4 TLR4 ADIPOQ PGP ELMO1 CLEC3B GNLY C7 DTX3L CCNH TFF2 NDE1 NLGN1 NEK7 PTHLH SAR1A DCXR PFKM AGER CKMT2 MTHFSD FCGR2B XRCC4 MICB LEAP2 DSC2 PLXNB2 APOB GBP1 CAPG PCDH9 FKBP2 GRAP2 ARL3 CYB5R2 XXYLT1 SERPINA3 GPC5 CASS4 CD300C CREB3L4 ITIH5 STC1 ISLR2 SIGLEC9 CCL5 PRSS27 VASN CD58 IVD MX1 SVEP1 CST3 TIMD4 ENTPD6 DEFB104A APP SULT2A1 C4B TNR CHGB UAP1 CTSB CEMIP2 FCRL1 C4BPA UCMA NHEJ1 NELL1 CD109 DPEP2 PLOD3 ITGA2 HRG ADAMTSL1 ADPRS APLP2 AP1G2 FTL FASN NNMT GLUL HSPA1L SERPINA10 CRYBB1 CCL8 GUCA2B FAM234B VAT1 HTRA1 SPATA20 ENG HDHD2 GAA DLL4 AGRP SRI SEMA7A TNFSF10 CNTNAP2 NMT2 LMNB1 HSPA1A CDH5 GSTO1 TAC1 GALP IL1RAP SCUBE3 CD7 EPHA2 PKDCC REG3G NOTCH1 THBD ADAM22 GPC6 UXS1 ADH4 CLEC4G KLK13 SIRPG ARPC1B MPG FN1 CD8A CD40 CTSF GNRH2 GXYLT1 FCRLB CA10 SMOC1 ZFAND1 IL18 GP1BA B3GNT2 ANXA2 FAM171A1 NOTUM TIE1 PDIA5 MDK A4GALT LHB AOC2 PLEK STIM1 SMOC2 POR CD86 MUSK STX7 C4A CKMT1A HPGDS VAV1 IL12RB1 MAN1A2 CHST9 QPCTL PLOD2 MCEE HGD GPX7 CLPS NUDCD3 PCNP SERPINB13 TP53I3 SEPTIN11 PDCD6IP CHMP2B LTA UBE2F ERO1B POSTN PTEN GATM AIF1 AMY2B IL36R SYT11 S100A16 TLR3 AZGP1 MTHFD2 FGFR3 ADK SPON1 ALPG PLEKHA7 NEO1 MPST STAT6 ALAD RAB6B PLEKHA1 TRIO PF4 PTGES2 OMD BOC CXCL5 ECHS1 SYK ARL4D TNFSF13B ARRB1 OGN SPINK7 A4GNT NECTIN4 CLMP C8A GDNF CAMK2D SEMA4C AK1 CD4 CDON SH3BGRL3 SULT1A1 CTRB2 ENPP2 B3GALT6 WWOX SUB1 FCRL6 WBP2 PPCS LYVE1 ROBO2 CES1 PLA2G12B C1QTNF3 ANG THSD1 ANGPT2 REG1B SORD NCF1 RARRES1 CALCOCO2 ACADM CTSS GAS1 CDH17 APOE CYRIB PXDN KIR2DS2 FAIM HSD17B14 MXRA8 MTHFS HK2 USP8 LCN1 SEMA5A KLK7 RNASE3 HOMER2 TSTD1 SNAP29 PIGR GSTM4 ARHGEF25 ATOX1 SNPH POGLUT1 RTN4R CYB5D2 GFER TRDMT1 LGMN ENPP5 COL18A1 MRC1 ACOT13 MGP NQO2 ART3 TPST1 INSL5 NCR1 DARS2 NEGR1 ADGRG1 CHL1 SERPIND1 RELT PTGFRN CLIC5 NRXN3 PLD3 KLK3 CFHR3 EPHA5 CD200 NRCAM FKBP1B CX3CL1 PNLIP HGFAC CHRDL2 PNLIPRP1 TRIM3 ADAM23 KLK6 CDNF HHIP TFRC ST3GAL6 VSIR SERPINF1 GHR APMAP COCH TXNDC15 PCSK9 CNTN4 CD36 MMP1 EGLN1 MASP1 ROBO1 HAPLN1 IL27RA IL12RB2 SRGN CXCL11 GRN PLAUR MAP3K3 KCNAB2 CSGALNACT2 ARSB PREP PDCD5 TNFRSF1B CCL20 SCARF2 CRIPTO RAB31 MICA HNRNPAB CEL HEXB CD59 PAPPA CD160 CCN5 NDRG3 CCL28 CCL3 CNN1 BMP7 CST5 APOF PGF ABHD10 PEX14 CRISP2 ADA2 IL23R SFRP4 GPC1 CD72 LMAN2 PDGFA GREM1 OLFML3 BDH2 SULT1A3 TFPI2 TNFRSF11B FRZB NETO1 ASRGL1 APOM MYORG RBP7 CPOX NID2 FAS CBR3 IGF1R IL27 GOLM2 MAGI2 AFM GLB1 TALDO1 RNASET2 GCLM RNASE6 LCP1 FGFR1 APOH VTA1 PSMB4 IGFBP5 MYBPC1 TF NPTX2 ISG15 SEMA3E CPLX2 IGF2R PRG3 CD48 KIT ROR2 RETN CCL15 CXCL9 FBP1 ARFIP1 NAGLU SFRP1 NT5C LPO SCUBE1 LCN2 PPA1 GMDS GAPDH C1QTNF9 VTN PGM2 LILRB1 PAK4 S100A7 OMG MBL2 TREML1 IL16 ALDOC CA13 MSR1 IL33R GMPR IGDCC4 TMEM132C ENO3 ST3GAL1 SARS2 PLXND1 NSFL1C DECR1 CMBL PPIC CRADD SEPSECS MCL1 PTPRS GSTZ1 GUSB FAM151A METTL24 HYAL1 MATN4 VNN2 THBS4 NGF SERPINB4 IGFLR1 ERBB3 AKR7A2 AKR1A1 ADH6 IL17RA KLKB1 FTCD LRPAP1 FSTL4 LGALS3 PRPSAP1 EGFR ACY1 SERPINF2 COMT FOLR2 DDT CNRIP1 TPSB2 LRRC4C S100A4 LRRC32 PTPN9 TNFSF11 FSTL3 RAP1GDS1 LRRC4B PLXNC1 ADH7 PRKCSH PTPN7 DNAJB11 PEAR1 SPART SAA4 TNFAIP3 NCAM2 CPLX1 SPHK1 ASIP CAT POMGNT2 CRYGD FETUB GSTM3 IGFBP3 LILRB2 CCL22 ANGPTL3 TMEM132A MPO HAVCR1 APOBEC3G FCN1 QSOX2 UBASH3B FBLN1 CHST15 RFESD TEK APRT SAT2 FUT8 MMP12 IGSF3 FAM20A TNFRSF1A PEBP1 IL22 MATN3 KRT5 RNASE1 MAN2B2 KLC1 CRLF1 TAPBP SNX8 MRC2 BID KNG1 CFI TBCB CD33 APOA4 MANF NID1 GLRX TREM1 CINP PMM2 CROT GNPDA1 NIT2 FGL1 TSG101 CRH HP UROS DCTD PRPSAP2 PLAU C9 TREM2 SHBG THBS2 JAG1 CSF1R BOLA1 MAP2K1 CFHR4 CA3 SPINT1 RHOC CNDP1 CPNE1 RSPO3 RAB21 AKR1B1 TIRAP GPNMB PI3 FABP2 ANXA7 ADAMTS5 CD46 TGM2 INHBB HS6ST3 CST2 DNAJC10 LRIG3 UBLCP1 HSPB1 UNC5C ATP1B2 ASPN CXCL16 LRP10 PLG SIAE CHST12 BCAN HTATIP2 RCN1 IL17C COL11A2 BTD RGMB HPCAL1 F2R TMEFF1 ITPKA DPY30 HIBCH NRBP1 IHH ARHGAP25 B3GNT8 WFDC2 UGT1A6 PMVK PCSK2 BLVRB PAM CYTL1 ADA F3 SNX1 UBXN2B KIR3DS1 RNASE2 PKLR IL17RB VEGFC NTN4 NCAM1 CBLN1 CNTN2 MYOC FCER2 VOPP1 SERPINA1 DNAJB14 GLRX3 PROC PDCD1LG2 DTD1 NUDT5 LGALS3BP NLGN2 OSMR REG1A DEFB1 GLCE GLTPD2 BRSK2 CSK NAGK MCF2L IDI2 FLRT2 ACAA1 GSTA1 COL6A1 LAMC2 FGL2 AHSG GFRAL NPTX1 ACAT1 CST7 C1QTNF5 NT5E GGH CTSE MMP13 GZMM PLA2R1 CCDC134 CD200R1 MMP19 MXRA7 GLIPR1 SF3B4 MMAB ELANE ENPP6 CA11 LGALS9 IL9 EIF1AD CKM CCL4 SERPINA4 STAMBP ATF6B B4GALT7 PTGR1 EPHA4 APCS SECTM1 ROR1 EFNB2 CCL3L1 HAVCR2 NAP1L4 CPZ GLRX2 ALCAM PPP1R14A ALDH3A1 CST1 CNPY3 MFGE8 MLN DMKN ACAN HSF1 TBCE NFKB1 RBP4 EVA1C NFASC IL1R2 NADK CASP3 SH3BGRL2 EMILIN3 LIPN HABP4 CAPN2 RALB NT5DC3 KDR CLEC11A CRTAM PRDX6 AIF1L VIM LZIC PROK2 CR2 DNER MST1 GOLM1 CTSZ BTN3A3 SELE PTX3 LMAN2L SLIT2 PTPRJ FABP4 GM2A PPID ALKBH3 SERPINA11 YWHAB GC HPSE RECQL SPOCK2 MANEA PDGFD SCARF1 SELPLG ENDOU TPP1 NUDT2 ARF4 LGALS2 F2 CPA4 IL1R1 TNFSF14 MANSC1 MAP1LC3A CDCP1 KIR2DL3 GNPTG SOD3 NOG MDGA1 WIF1 FAM3B TNFSF8 APOL3 AMIGO2 IL17RD PECR SELENOW CD300A DUSP28 PARP1 PYGL SDF2L1 FGF2 PSG9 TIMP2 SERPINA9 F11 RARRES2 VWA1 ADM2 ERAP2 GAS6 GSTP1 COMP BCAT2 TFPI PRSS2 PDGFRA AMY2A VWC2 PTPRU MGAT4C FKBP7 PILRA ASPH DNAJB1 CRNN MMP8 PLA2G7 TPST2 SPARCL1 CD177 DYNLL2 MMP10 COLEC12 ESD QPCT POMC INPP5B SDSL SRA1 FLT4 GP6 LDLRAP1 ATRN TGFBI GPD1 SERPING1 BIN1 SMPDL3A NTN1 PARVA BTC FAH HSPA13 MINPP1 ABLIM3 PPIH ERLEC1 TNXB IL18RAP TGFB1 NPW SPINK4 IL1RN SDCBP2 RAB22A SERPINA12 S100A12 TGFBR3 SLAMF7 ASGR1 MAPK12 IRF3 NOTCH3 C1QL1 SNUPN CPQ PCSK1 OPCML HDHD3 SPON2 BPNT2 UNC5D H6PD RRM1 CD55 IL6ST LILRA5 GALNT13 ITIH1 GREM2 CCL4L1 TFF3 SIGLEC6 DNAJC17 FGF5 PLTP NANS OLFM1 DLL1 FUT3 TPM4 C2 FCRL3 CLSTN2 ADH5 SCIN CHI3L1 HEXIM1 CFHR5 SH3GLB2 VIT CR1 THYN1 IFNL3 KLK8 KIRREL2 CCL16 BCAM SIGLEC14 CCL13 PGD CSF2RB IRF2 PGLYRP1 CHI3L2 LGALS4 GZMK ANXA4 C3 CRABP2 REG3A SPP1 CFH MAN1C1 BET1L RTP4 NAXE FCGR3B FMOD TCEA2 INHBC KLRK1 SERPINB5 APOA1 DTD2 NRP1 C6 OVCA2 LDHB SLITRK5 DNAJA4 IL10RB CTSD IL7 CA8 CTRB1 TAX1BP3 ENGASE DKK3 DCBLD2 IL5RA CA1 PRSS22 SPINK5 ADH1C HS6ST1 TMEM106A TAFA5 PRKCA PLXNA4 PSME1 MMP2 COL15A1 GLO1 SCARA5 BST1 PGLYRP3 CNTN5 ARB2A LILRB3 SPOCK3 SLPI ADH1A GP5 FST CCL27 SIGLEC12 FBP2 ASAH2 CD244 IDUA DSCAM BPIFA2 EPHA1 SHANK3 MYOM2 IL7R PIANP PENK IL22RA2 ESAM MAPK13 C8G CST6 NMT1 USP15 RNPEP TMEM9 WFDC1 SPINT2 RTN4IP1 NDST1 CCL11 CD5L RIDA PARK7 EIF2B1 NT5M IGFBP4 SHMT1 GKN2 CD6 FGFBP1 FCRL4 KREMEN1 TMEM132B B4GALT1 APOC3 NQO1 SMAD1 QSOX1 SORCS1 LRP8 EPHB2 TXNL4B ACP5 HS3ST3B1 NTF3 GZMA OLA1 PCYOX1 LILRA4 A1BG SCG3 ITLN1 ADM BCHE CCL25 IGFALS SERPINE1 EFNA5 MAPKAPK2 EPB41 SMAP1 APOA5 ULK3 CFB EFNA3 ANGPTL1 IDI1 ICOSLG LDHC EHBP1 CP STAMBPL1 AMY1A VWA2 BPI ART4 HEXIM2 FH INSR LRRN1 RSPO1 KYAT3 GCKR EFEMP1 CRYZ F7 NCR3 PSG5 LYPD3 ETFA GDI2 GPT QDPR NPL NTRK3 ST6GALNAC6 LEP PDXK CREG1 MYZAP GNMT AKR7A3 DKK1 PCOLCE2 PSAP SLAMF6 THG1L EPHB1 EGF DECR2 C1orf198 TWSG1 GCA ACYP2 B3GLCT IL11RA SMPD1 NMB COL3A1 HLA-DQA2 NAPG CCS NTRK2 PNKP CRISPLD2 REN COL6A2 SERPINB1 BOLA3 FLRT3 CD5 CHKB TMEM106B MTHFD1 NPNT CCL19 MIF SPINK2 TNFAIP8 COLGALT1 MAPK9 SFTPD NAAA CRTAC1 FABP1 SHH ARHGAP45 IRAG1 ECM1 H1-10 KIAA1549L PIK3CG NUCB1 PLCG2 FHIT CLEC12A SAA2 LAP3 DUT PSG7 CXCL10 NPPB ANTXR1 FAHD1 ENTPD5 CPB1 ATF6 IGFBP7 C1QC S100A6 PDK1 GMPR2 IFNLR1 POFUT1 DOK2 TTL HDGFL3 IDO1 GSR KLK12 FAM171B TAGLN NAGPA PRSS8 PRCP CPN2 HSPG2 FCGR3A LRRC15 CLSTN1 SRL FBLN5 RET ABO BPHL DAPK2 LIMA1 SELL ADI1 CD68 SLITRK3 ZG16B CFD TMEM190 GGPS1 SIRPA HADH CNTFR EVL FAM20B PRSS57 DBI MFAP4 CDHR5 PRKCB ANXA1 B4GALT6 FUT5 TPI1 PDLIM1 CLEC1B GSS LAMC1 BDNF RBM17 IL2RB DEF6 B4GALT2 POGLUT3 ARSK CA6 MSMP XPNPEP1 BPIFB1 SWAP70 UBE2C MAPRE1 APOL1 ACAT2 ALDH6A1 ECI2 CCDC126 AOC1 DEFA5 PTK7 COLEC11 EDIL3 HTN3 MMP16 PDHX PSMD9 SERPINA5 CBR1 PSAPL1 AGRN IL6R TPSAB1 IFNGR1 REG4 LARGE1 GSTT2B TES OLR1 SLAMF1 SIGLEC7 LECT2 LRP11 TNFAIP6 MANBA HMOX1 IL18R1 TNFSF12 KLK10 SPINT3 PYY NRP2 SEMA3C MFAP2 RPS6KA1 CRELD1 UROD TNFRSF19 HBEGF CSRP1 IL12B MANSC4 SERPINE2 PGLYRP2 NME2 TEPSIN SFTPB CFL2 CXCL6 LILRA6 BTNL8 ACADVL PLA2G2A MGAT2 ACP1 FSTL1 FAP PPA2 HSP90B1 PATE4 ITPA AGFG1 KIR2DL4 POFUT3 DAPP1 MATN2 CTSH PDCD6 LILRB5 CILP2 DDOST IGLON5 BAG3 ESM1 SH3BP2 IL15RA ALOX15B PRSS1 CRAT RBP1 ENPEP PNP FKBP4 CD14 PDGFRB LRIG1 VARS1 GLIPR2 ADAMTS13 COL6A3 LAYN PPT1 TLR1 RGMA FER PGM1 CCM2 CXCL8 CRHBP CLINT1 OAF SEMA3G CNTN1 PKP2 GFRA2 ADSS1 KRT20 NCAN KLB SCGN ERAP1 PCSK7 IFNAR1 TXNDC12 CALCB DHX58 LRP12 CHIT1 OXT FCN2 AKR1C3 DNAJB12 CCN4 LUM KL MAPK3 TMEM132D CPM VPS26A ACVRL1 ANGPTL4 ASF1A IGFBP1 TCL1A GNPNAT1 PTN HAGH MGAT1 PELO CD274 PNLIPRP2 DNAJC30 CCL21 GSTM1 ITIH4 CASP8 KLK11 NDNF MVD PSAT1 PCBD2 FLT1 CPB2 OBP2B ICAM1 C5 ST13 CSF1 MPPED2 NTNG1 LYZ DTYMK SIGLEC5 MDH1 COL2A1 LOXL3 S100A9 XCL1 IFI16 BMPER FCMR TYRO3 COL10A1 LIFR LY9 HGF SAA1 GRAMD1C PDGFRL F5 PMM1 SCO2 AMBP SEMA4D TNFRSF21 KYNU SLITRK6 B3GAT3 THBS3 PRSS3 NUDT12 TNFRSF11A SERPINB8 CCL14 CMPK1 TNFRSF10B AKR1C1 MARK3 S100A14 GDF15 KPNA6 TNFRSF9 PDE5A LINGO1 CHAD CADM1 COL1A1 BMP1 STAT3 ICAM4 DNAJB4 PSG3 ACE PLAT SPINK6 CELA2A DLK1 RAB1A PSME2 PPIE LRP4 PTGR3 AGT TXNDC5 NBL1 ADAMTSL2 ESS2 REXO2 FIS1 ANXA11 NMRAL1 ATXN3 NTM IGSF8 EPHB4 MAP2K3 ANKRD27
